Paper: PMC6312402 (part 8 of 14)
Source: Rummagene, which extracts columns of genes from supplementary tables. Genes are given as human symbols even where the study used another organism, and not in the table's order.

Column: elife-41460-supp2.xlsx-GEEX_2-Symbol
Caption: in most cases more than 90% of bEXOmiRs were recovered upon EV fraction sequencing (**Supplementary file 2**)  Data from all sublibrary screens with bEXOmiR recovery rates
Genes (2342): PLXNA3, PAIP1, THAP6, KCMF1, LSM5, CXXC1, ZNF449, EYA4, PHF1, MED12, BTF3L4, ZKSCAN5, CPEB2, CEP104, HR, CPEB1, ORC6, RBM42, ZNF346, RBM45, ZNF439, DNAAF10, RBM12B, ZNF571, ZBED1, LZTR1, ZNF662, ZXDB, ZNF232, SORBS2, SRRM2, FOXE3, SSH1, DIS3L, TCEA2, ZBTB2, RGS11, MYPOP, TCF21, ZNF665, TRUB1, ANKRD11, RPL9, ZNF786, CIRSR, ZNF839, TIGD1, HOXB4, ZNF878, CELF3, ALKBH8, PRDM13, ZNF740, MED14, VGLL3, ZNF517, FOXB2, SALL1, MCRS1, SNRPF, ZNF75D, ANKRD1, ZNF671, HOXD8, MRFAP1L1, LIN28A, CEACAM16, SOX7, H4C12, NKX2-8, PTPRQ, EXOSC6, TOP3B, ZNF791, EXOSC3, SNAPC4, ZNF585B, PHF21B, ZNF367, GTF2IRD2, BACH2, MSANTD4, ZNF618, ABI2, PDCL2, RBBP5, CDKN2AIP, JMJD4, NANOGNB, KDM3B, ELOA2, CASZ1, ZSCAN21, ZNF189, ANKRA2, TAF1B, HOXD9, PRM3, AGO1, HENMT1, ZNF625, FOXD4L4, DUXA, MCMDC2, ZNF221, BRF1, DDX50, POU5F2, TCF7L1, ZNF304, NOM1, MDFIC, MYOCD, TTF2, SIX2, NOP53, ANKRD7, MIS18BP1, SNIP1, SRSF12, ZSCAN23, DHX57, HOXA2, ZNF512B, KRTAP5-1, RPS19BP1, EIF3CL, THAP8, HES3, NARF, TICAM1, FAM32A, VAX2, KMT5A, ATL1, VEPH1, BHLHE22, SAP18, RAB11A, PHF20, ZNF114, HOXA7, L3MBTL2, EXOSC4, TAF4B, PRDM2, ZNF214, HES4, P3H4, ANKRD54, ZNF253, ZNF239, ETV3, NTN3, NXF3, POLR1F, NFIX, ZC3H10, SLX1B, IKZF4, ZSCAN12, ZNF358, BRWD1, HOXD10, ERCC6L2, ZBTB14, SP2, ZNF707, LARP4, PER3, ZNF699, KMT5C, DND1, SKIC8, PURG, DNMT3L, TFAP2D, CREBZF, PDCD7, ZNF257, ZNF514, ZNF706, MAP1S, MED13, ZNF648, ZCCHC9, ZNF37A, SP140L, GNAT3, MSX1, RBM11, ZNF215, ZNF445, HELB, CENPT, MED20, AKTIP, ZBTB43, JDP2, PROX2, IRF2BP1, ZNF620, ZSCAN10, EIF4E3, PAIP2, MED21, NYNRIN, ZCRB1, ZFPM1, MESP1, UPF3A, SMARCD1, CREM, SMG6, LHX9, PUM1, ADARB1, RGS7, GTF2IRD2B, RHOXF2B, ZBTB47, CSTF2T, DMRT3, LHX1, SLC38A4, POP5, POU2F3, ZKSCAN7, BOLL, ZNF557, RFX5, STX5, RBM6, RBMXL2, ANKRD45, NPM3, CTPS1, MND1, ZNF22, IRX1, ZNF683, EIF5AL1, OLIG3, MED15, TRIP4, INSM1, ZNF23, NPAS3, RBAK, DNASE1L3, ARX, BCL9L, EGR3, ZNF70, RCOR1, ZNF3, KIAA1549, BBX, OSR2, LHX3, ZNF175, PNRC1, AGO4, TFEC, ZNF124, TEKT4, MRTO4, TBX18, KRTAP9-9, TBX19, GPATCH8, CDH16, CITED1, DACH1, RBMS1, ERCC6L, ZNF678, ZNF804B, DEPDC1, NFIA, ANKRD33, H2AC17, BPNT1, ZNF300, ZNF326, AIMP1, NKX2-3, NKX2-4, DDX47, FEZF1, MSGN1, ZBTB41, GAR1, ZNF154, HCFC2, ELAVL2, RBM44, TRPV6, SSU72, ZNF653, LHX4, GRHL1, ZNF18, ZBTB35, IRF6, CC2D1A, NHLH1, RBPMS, ANKS1B, ESF1, ZFP82, ELOA, ZNF280C, TOX4, HIVEP3, KCNH4, ZNF98, ZSCAN9, TAF3, AIRE, NFKBIZ, TSNAX, LSG1, VRTN, HBS1L, ABCF3, THAP9, HDGFL2, VIRMA, ZNF638, ZNF17, ZNF654, ZNF703, ABTB3, ZFP62, ZFP36L1, DDX21, ZNF263, H2BC17, SAP30, CACTIN, SF3B3, BOLA2, RBMY1F, METTL3, MED13L, ZKSCAN2, HOXD4, GTF2E2, MED28, EBNA1BP2, TLE6, VAX1, TIGD6, MXI1, BARX1, IGF2BP3, NLE1, TNS4, DPPA5, PAX4, NKX2-6, DMRT1, KCNH8, ZNF641, SUPT3H, ASCL4, VTA1, NUFIP2, RRP12, PBX2, ZNF461, PIR, SP140, ZNF775, ZNF81, ZNF322, ZNF768, TIGD2, NAT10, ZNF414, PLXNC1, POLR2J2, ZNF580, ZMYM4, ZNF92, ZNF691, RBPJL, NOP56, TBR1, CHAMP1, HOXA3, KCNH3, ANKRD22, GEMIN6, ZNF488, CHMP4C, TIPARP, OTP, ZNF616, ZCCHC17, FRMD5, JARID2, TCF4, TAF1C, UTF1, MLXIPL, SNRNP27, TULP3, PTF1A, BAZ2A, ZNF385A, DEPDC5, GMEB2, RGS9, ZBTB48, PPFIBP2, ZNF385B, HOXC4, GRHL3, RFX2, CNOT6, POGZ, GPBP1, KLF10, DLX6, ZNF697, ADAP1, SUDS3, GEMIN5, FOXL1, FOXP1, BNC1, ZSCAN4, ZNF583, ZNF599, ZNF816, SLF1, GLYR1, ZNF680, H2AC25, KLF13, REXO4, SP8, ZNF530, ANKRD35, RBM8A, GSC, VPS4B, TMEM235, ZNF274, ZNF549, ZNF93, ZNF808, ZFP37, FAM153A, ZNF79, SCML1, ZNF705A, POU3F1, ZNF800, ZNF135, RFC3, RBMX, NOCT, EID3, TAF9B, PITX2, ZNF592, MRI1, CDCA7, MBNL1, ZBTB26, SLTM, ZNF586, LGR4, LRRC47, LRFN1, OSTF1, TOX2, PKNOX1, RBM28, GTF3C6, ELL2, RFXAP, HMGB4, ZNF35, SUGP1, ASCL1, JRKL, ANKRD46, ZNF302, ZBTB44, EXOSC10, ZHX3, ZNF688, ZNF442, ADAT1, CWF19L1, BMAL1, CGGBP1, ZNF544, RBM20, ZNF311, ZC3H8, PARP12, KRTAP5-9, APOBEC3F, SRBD1, RPF1, RIGI, SHQ1, CDX4, OIP5, ZNF835, H4C16, RBM4, ZNF526, HMGXB3, ZKSCAN8, ELP4, ELF3, HMG20A, ZNF674, ST18, SNRNP70, ZNF14, PRDM4, THAP11, ZNF454, ZNF705G, TRAFD1, TCF15, TRPV2, TNP2, IRF5, EN1, MED4, ZNF428, ZNF184, ZNF84, GTF2A1, ZNF444, ZNF705D, KLF14, NFYA, PRDM8, MYBBP1A, SEMA4A, ELL3, SKOR1, CPSF7, NUFIP1, DEAF1, PAK1IP1, ZNF418, TLE5, SHISA8, PNMA1, ZNF841, EMX2, TRMT10B, CHRAC1, ZFP30, TAF8, ZNF587, DMAP1, HNRNPH3, TSPYL4, HMX2, ZBTB25, ZNF558, CIAO3, YBX1, MED23, ZNF682, ZNF432, EGR2, MAFA, GLIS3, H2AB1, REM2, HOXC10, SKIDA1, VSX1, MAEL, SLX1A, RBMY1J, GATAD1, SRSF4, ZNF584, RCAN3, ZNF80, BSX, NUP210L, DEPDC1B, ASXL1, DNAJC6, BMAL2, ZNF248, ZNF597, ZNF536, ZNF736, GRHL2, SORBS3, ZNF655, NFIB, RBM12, CREB5, FOXP2, ZNF283, DOHH, ZNF689, SOWAHB, H3C15, TFIP11, ZNF410, BRF2, JMJD1C, PHF12, CTIF, FUBP3, TEAD1, ZNF513, CCDC71, ZNF630, HOXA6, ACAP3, H2BC26, ELAVL3, ZDHHC11, PTBP2, ILF2, RFX6, ZNF250, RNASE6, SSX7, ZNF32, ZNF337, H4C13, BNC2, DAZ4, PKHD1L1, ATP6V0A1, MBD1, CASKIN1, FOXJ1, ZNF562, ANKRD42, POU4F2, TULP1, ZNF730, ZNF611, RPL26, ZNF770, EHF, ZNF567, CITED4, RBMS3, TAF6L, EXOSC7, TAX1BP3, KLF15, ZNF280B, ZC3H18, DMRTB1, TDG, EIF2S2, ENTREP1, ZFR, TNIP1, NACC1, ZNF713, DDX41, ZNF541, DBX2, ZNF783, THUMPD1, ZNF780A, ZCCHC8, SETBP1, ADNP2, GBX2, SRSF10, SOX13, BTD, ZNHIT3, HTR5A, HABP4, TCEAL4, CTCFL, ATF7IP, VPS72, ZRSR2, ZBTB18, ARHGEF2, NKX3-1, ZBTB1, DMRTA1, SP110, MIDEAS, ZNF157, TGFB1I1, EIF2D, SNRPB, TGIF1, H4C15, YAF2, ZNF672, TIGD4, ZNF197, RBM10, SMYD1, UBN1, SCRT1, GEMIN2, FAM171A2, TLX2, ZFHX4, TANK, NOP10, RECQL, BCOR, ARID3B, ZNF365, SRSF5, PRR12, ZNF7, DMRTC1B, MED17, TOE1, ZNF582, HOXC6, SIX5, SOX17, HOXB3, GZF1, EMG1, SMAD1, EXPH5, BARHL2, PRPF38B, SOX5, RIOX2, SMN1, GATA2, SFSWAP, HMGN2, ZNF287, HDX, POP4, NHLH2, KLF1, ZNF273, ZNF471, GATAD2B, ZNF441, ZNF76, ZIC5, SYTL4, ANKRD33B, ZIM2, RFC2, RBM48, ZNF589, ABT1, BPTF, BATF, POU3F2, ZBED3, HELQ, ZNF467, ZNF784, ZNF324, PTPN20, NFRKB, RSL1D1, ZNF785, NFE2L3, ZNF717, ZNF30, DNTTIP1, SOWAHD, KIF4B, ZNF787, XPO5, TRMT61A, ASF1B, PHF3, GTF2A2, HMX1, HES5, CST1, ZNF780B, CSTF2, SRSF7, KATNBL1, HOXB2, RPP30, ZNF48, ZNF140, ZNF527, SLC29A3, ZNF433, TLE3, H2AJ, ZNF90, NFATC2, ZNF213, EEF1B2, DDX25, ZNF676, POU5F1B, RAX2, RPAP1, MYF6, ONECUT2, TCF7, KIF3C, ZNF559, TEF, SRF, ZNF426, NOL4, MBD3L1, POU2F2, HMGB3, FOXD4L3, ZMAT5, PUF60, KLF3, MYF5, ABLIM1, PLXNA4, TUT4, TCERG1, RRP1B, MED24, ZFHX2, UTP20, GTF3C4, ANKRD6, FOXN1, LSM7, PRDM1, ZNF490, MED11, TLE2, ZNF823, EBF3, RPL22L1, ZNF451, NAP1L4, ZBTB21, NTN1, MKX, SMARCAL1, ZBTB34, SLC26A3, ZNF362, SSBP3, ZNF550, BDP1, CST2, TGS1, SCAPER, ZNF528, TDRD9, CENPK, BASP1, TCEANC, ZNF416, ASAP1, TBPL2, EBF4, ZNF605, ZNF345, MIER2, SIM1, CPSF6, TEP1, HOXC9, ZBTB4, ZNF419, ZNF383, ZNF268, POU3F4, TBX2, EAF1, ZNF222, NAF1, GTF3C3, ZNF845, TRANK1, MTA1, CNOT3, HIVEP2, BARHL1, FTSJ3, TSHZ1, SIGIRR, RSPH4A, ZNF407, NAA38, RBFOX1, TFAP2E, DDX43, ZBTB38, DDX46, DEPDC7, PRPF6, LARP6, ZNF408, RRP1, ZNF829, HNRNPA2B1, TBX15, ZNF227, FOXO6, QRICH1, SNRNP48, ZNF254, H2AC16, ZNF577, MED9, E2F6, PRDM15, ZNF160, SLC29A2, ZNF875, ZNF764, BCORL1, PALD1, KLF12, ZNF593, KLF7, EIF1AX, CWC15, PHF10, ZNF596, H3C1, SPTBN5, RAPGEF3, ZNF799, TNRC6B, NPM2, DHX34, ZMAT4, CSTF1, ZNF569, ZNF446, ZNF333, CELF2, TRIP13, ARHGAP22, LYAR, ZNF462, WASL, HMGN4, ZNF561, TCF23, TRPC3, ZNF26, UTP6, PLXNA1, ZNF777, GNL2, ZNF639, ZNF595, LSM11, RHOXF2, ZGLP1, PRB4, ZNF19, UBP1, ZNF516, ZNF69, SOHLH1, ZNF394, ARID1B, POLR1E, ZNF233, GLIS2, ZSCAN30, EIF3G, HNRNPR, HAND2, PRPF40B, GRM6, HOXA4, ASCL3, NFIC, ARID2, ZBTB7C, POLR3C, TSC22D2, YEATS4, ZNF600, MRGBP, EIF4E2, NEO1, ZNF347, KATNAL1, KLF16, SRSF8, MYT1L, SHOX, RRS1, HMX3, ZNF350, CDC40, PHF8, FERD3L, ZNF566, ANKRD10, NRG1, SF3A2, CAMTA2, ZKSCAN4, MZF1, RPL21, H3C13, THAP3, ZMIZ1, AGO3, ZNF507, SIM2, DACH2, EOMES, ZNF716, MEF2D, MSX2, RDM1, DDX55, SNRPG, ASAP3, GTF2F1, ZNF852, ABRA, ZNF821, ZNF554, DROSHA, MIER1, SNRNP40, ZNF117, SSX2B, ADNP, RSF1, ZNF286A, ZNF200, LENEP, ZNF320, ZNF20, PRB3, CIZ1, WDR36, ZNF594, SUN1, MTF2, SATB1, EIF3I, LSM2, ESRRB, FBN1, EVX1, MESP2, HNRNPCL1, GNL3, ZNF729, ZNF225, DMRTC2, COPS4, BZW2, SOX12, SKI, FOXB1, NKX2-5, POT1, KDM5A, ETV7, NOL10, SCML4, TMPO, MSH5, CTR9, ARID5B, H4C7, ZNF141, FOXM1, SUGP2, SPIC, OVOL2, ZNF701, IRF2, IRX3, MEIS3, RBM47, SPIB, HIVEP1, IFT54, NXF2, CUX2, ZBTB7B, FOXH1, ZNF2, PAXBP1, HES7, RFX7, PABPN1L, ZNF121, ZNF382, RAX, ZC3H14, LBH, WBP4, WDR12, ZFP3, ZNF860, FEZF2, ZBTB33, SAMD4A, AGGF1, LBX1, UPF3B, ANKRD44, YEATS2, KLF8, DEPTOR, PAX1, HELT, ZNF177, ZNF510, NIP7, CCDC81, ZNF423, TFAP4, CELF4, ANKRD16, ZNF679, VGLL1, ZSCAN29, RBMY1A1, RBM43, GTF3C5, ZNF658, ZBTB49, RNPC3, LBX2, ZNF334, ARID3C, ZNF684, ZNF256, CPSF2, THAP10, ZMAT2, ZFP42, DRGX, SIX1, GMEB1, FOXD4, SF3B5, ZNF415, PBDC1, ZNF747, ZNF354A, POLR3E, TRPC5, CXCL6, PDCD2, STAT2, TFAP2C, YTHDC1, GTF3C2, SRRM1, DCP2, ZNF341, ZNF229, KMT5B, TEAD3, STOX1, ZNF8, RTF1, MAGOHB, U2AF1, SOX3, SNRNP35, ZNF512, ANKRD55, SETDB2, MSC, TFAP2B, MIF4GD, TCF20, TCEAL5, FOXJ3, RBM18, SLC9C1, HEY1, ISY1, ZNF500, UTP4, HOXB7, ZNF133, BATF2, RPF2, RAB35, ELAVL4, NLRC5, ZC3H13, CRAMP1, SART3, FOXR2, NANOS2, RNASEH2A, ZNF782, MAP6, ORC5, SALL3, CMTM7, BOP1, ZZZ3, PRPF18, HOXC8, H4C3, ZNF266, GPATCH1, PAPOLB, SUPT7L, SRSF9, UNCX, RALA, ERI3, HIC2, ARID5A, DTD1, TCEAL7, TARBP1, EGR1, ZNF195, HSFX1, IKZF5, CELF6, ZNF576, GEMIN7, NKRF, H4C4, PRDM5, ZHX1, DIAPH1, RAVER2, TARS3, ASCC1, PLXNB1, ZNF33B, RBM4B, RFX8, PRDM14, POU6F2, OTOP3, HHEX, RAD54L2, PRDM12, LIMD1, ZNF425, MED31, GBX1, RBMS2, BRMS1L, ZSCAN5B, EIF2B1, MDP1, FMR1, RBMY1E, TBX21, ZNF776, ZNF626, ZNF483, ZNF793, AP5Z1, DDX17, DAZ1, KIF13A, ZNF543, H4C8, ZFP1, HES6, RAN, H1-5, NFATC4, DDX59, ZNF398, RNMT, RAG2, TBX1, H1-1, RPL39L, SOX18, ZNF621, GABPA, ZNF644, POU6F1, PTBP3, TERF2IP, PLEK2, PABPN1, CLOCK, DCAF6, THAP1, YTHDC2, SMG5, BHLHE23, SOX6, SAMD4B, DPH2, FIZ1, LRRC63, ZFP36L2, TMEM131L, TGIF2, RBFOX2, ZFP90, LARP4B, RAB27A, FOXD4L5, DVL2, IL10RA, SLBP, GON4L, VEZF1, TBX4, ZIK1, TNRC6A, HGH1, BHLHA9, SATB2, EIF4EBP3, USF2, CEBPD, DNTTIP2, H2AC19, CDCA7L, TIGD5, FOXD4L6, ZNF572, DEPDC4, SSX4B, NANOS1, CARHSP1, SRCAP, WNT9B, RPL7L1, SMARCA1, ZNF519, HAT1, TRMT5, FGFBP1, H1-4, NOVA2, ATXN1, NOP9, AGRN, DUSP5, H1-8, HOXB13, MAFG, ZC3H4, ZNF219, VAMP7, TENT2, ZNF211, MEIS2, PUS7L, ZNF180, EXOSC1, ZNF574, EIF1B, MED30, FOXP4, SERTAD3, ZIC1, ZNF251, PEDS1, ZNF555, ZNF182, TBC1D10B, ZNF573, SOX30, ZNF101, CIAO1, ZNF282, ZNF169, TNP1, LEUTX, MAK16, PQBP1, TUT1, TEX15, ZFP91, RRP9, SMAD9, CHURC1, MTF1, ZMAT1, DIP2B, ZSCAN22, LSM4, EIF1AD, DMRT2, FEM1C, KRABD2, KHDRBS2, ALX3, HES2, ZNF570, EIF1AY, ZNF496, GRWD1, IGHMBP2, THOC3, TSHZ2, EIF2B3, WDR46, ZNF43, IRX5, ZUP1, UTP18, DDX27, TBL1Y, FOXD2, ZNF165, PHF6, MBD5, ZBTB32, ZBTB20, GATA5, ZBTB7A, RO60, CELF1, ZNF565, BACH1, SNAPC2, GEN1, BOD1L1, LHX6, THUMPD3, INO80, CCNL2, ZNF275, AKNA, DISP3, ZNF107, REPIN1, GLIS1, TEAD2, ATN1, ZFAT, ZNF224, ESX1, ZNF99, ZNF296, HELZ, ZNF532, ZBTB46, ZNF91, ABLIM3, SLC22A17, RBM38, KRI1, GABPB2, SRRT, HOMEZ, LDB2, CPEB3, H1-0, PGP, CSDC2, TCEA3, SP6, CTNNBIP1, DGCR8, NFKBIL1, CREG1, ANKEF1, PPFIBP1, CLIP2, KDM3A, DENR, BRD7, ANKHD1, PHAX, ZNF485, STRBP, LRCH4, MTHFSD, DUSP29, ZNF749, ASH2L, ZSCAN1, EPC1, SNAPC1, IRF7, CEBPZ, SALL2, MAGOH, NRARP, LMO4, MACROH2A2, GEMIN8, MAGED1, ZFP28, ZNF438, NSUN5, CBFA2T2, ZNF552, HNRNPA1, ZRANB2, ZNF629, MXD3, NSMCE4A, FOXE1, TADA2B, HAVCR1, DICER1, RFXANK, ZNF45, RFX1, ZNF836, ZNF397, TRA2B, KHDRBS3, HOXC5, REXO1, ZNF318, TAF7L, ZNF501, FOXC2, PRDM7, TAF4, CENPH, KLF11, USF3, ZNF677, ZNF230, TBX6, MTREX, VGLL2, SHANK3, PABPC3, PDX1, CSDE1, NOC2L, EXOSC9, RASSF7, HOXB6, ZNF100, PRM2, DRAP1, CWC22, SNAPC3, ZNF792, FOXS1, NR6A1, METTL8, NKX1-2, MRTFB, ZC3H3, NMI, MTPN, EIF4EBP2, NELFB, NRL, RSRC1, SDCBP, GPN1, EXOSC5, SNAPC5, NAB2, RWDD4, ZNF420, FEM1A, RYBP, ZNF681, ZNF226, MTA3, HOXC12, GLI4, ZNF524, ZC3H11A, PDCD6IP, SREK1IP1, NEMF, ZNF391, H3C11, KDM4D, SIX6, SOX14, MED26, ZNF687, HSFY2, DCP1A, TOP3A, ZNF511, ZNF205, SARNP, RFX3, ZNF624, TINF2, ZNF534, ZNF132, EIF4ENIF1, ZNF773, HOXD1, CREBRF, HLX, LEO1, ZNF750, NOTO, ZSCAN5A, FOXD4L1, ZBTB39, TAS2R20, ZNF556, RORC, TRMT2A, MIER3, IVL, USF1, ZNF669, ZDHHC19, ZBTB11, TBC1D10A, FOXJ2, SUN3, RAB27B, ZNF34, ESS2, ZNF652, MED22, ZNF518B, ZNF664, ANKZF1, NAT14, PRPF39, TRIM16, RRN3, ZNF789, IMPACT, RBMY1B, FOXI2, ZNF429, HELZ2, FOSL2, ZNF778, ZSCAN31, HOPX, MIXL1, PKHD1, MYNN, ELOF1, NFAT5, ZNF790, NOBOX, ZNF468, IKZF2, VGLL4, PRKRIP1, PRIMPOL, PROX1, MED12L, HOXA10, SP4, ZNF568, ZNF440, CHD1L, ZFP69, H4C6, HOXD3, DKC1, MED6, SALL4, ZHX2, CNOT7, SMPD3, TAF5L, CXXC5, SRSF6, ZNF260, GDF11, MYOG, HDAC11, AHRR, THOC2, ZNF763, NFE2, ZNF546, ATOH1, FGF22, GSX1, NAB1, NPAS2, CDX1, EVX2, ZNF207, SLC2A4RG, ALX1, H1-7, RBM41, SPEM1, THAP2, TSN, ZNF235, ONECUT3, GTF3A, EEF1D, CPSF3, ZNF292, TBX10, ZNF551, NCBP1, RPA4, EIF6, PCDHB13, ZNF354B, H1-2, RP9, RRP36, H4C2, ZNF774, CPSF4L, ZNF277, FXR2, ZNF174, ZNF486, ZFP41, ZNF704, ZNF319, ZXDA, PLXND1, RPP40, ZNF623, ZNF843, ZC3HAV1, BUD31, TRA2A, SLC4A1AP, ZNF827, ZNF804A, FAN1, RELL2, MAZ, FOXN2, HNRNPM, MED19, IRF9, IFIH1, PABPC5, HIRIP3, APOBEC3B, SCAF8, ASCL2, NKX6-3, FOXK1, RLF, ZNF721, POU3F3, IGF2BP2, TBX20, MED10, HP1BP3, SMN2, BRD9, IRF2BP2, ZNF343, ZNF695, RWDD1, PKNOX2, ZNF74, AGO2, LRRC2, H1-6, KDM8, ZFP2, MED7, MPHOSPH10, ZNF581, EFCAB6, ZSCAN2, NR4A1, ZNF285, COIL, TCEAL1, ZNF234, SAP30L, ZNF579, ASH1L, ZNF281, MSL2, BOLA2B, RBM22, LENG9, ZBTB22, SURF6, HGS, TCEAL2, SMARCD2, DMBX1, ZNF385D, TADA3, BAZ2B, ISX, NPAS1, IRX2, H2AC18, ZNF610, ZBTB45, HNRNPA1L2, KLF9, HEXIM1, PGBD1, RBM19, EGR4, ZNF714, SCRT2, YY2, SCAF1, METTL24, H2BC5, H3C6, SLC22A3, KDM5C, ZNF575, HINFP, SOS2, CELF5, PBX3, CENPW, RBM17, HEXIM2, SOX8, MEF2A, RCOR2, ZNF148, KIF22, DZIP1, RHOXF1, ZNF627, FANK1, TIGD7, TRMT1L, MYT1, SF3B6, KASH5, ZNF142, FIBIN, SPNS3, PTPRCAP, MED27, ANKAR, LDB1, POU2F1, ZNF711, HOXB5, ZNF354C, ZBTB6, RWDD2B, MCM9, ZNF503, EIF4H, PRDM9, WIZ, AARSD1, GCM2, EIF3C, AEBP2, PITX3, PRPF40A, TAF13, ZNF143, ZNF805, DVL3, ECD, FOXN4, ZNF484, CNOT9, SRXN1, HOXA5, RBMY1D, ANKRD49, ATMIN, PABPC1L2B, ALX4, ZNF709, STAM, ZNF134, THAP7, AHCTF1, HSF5, ZNF675, GTF2IRD1, RFX4, POP7, KANSL1L, PARN, LIN54, GTF2I, DIDO1, KHDC4, ANKHD1-EIF4EBP3, TCEAL8, SP5, ZNF746, GTF2H2, YAP1, ZNF284, ZNF136, FRG1, APLP2, SP7, ZNF431, IRX6, RAB11B, TANC1, ZFP57, RBM46, RRP7A, POLDIP3, PRPF38A, SKIC2, ZNF705B, PAPOLG, VENTX, U2AF1L4, RBM26, ZNF614, ARL6IP4, ATF7IP2, EBF2, LRRFIP1, YY1, EIF3L, RNPS1, FOXP3, ZNF404, ZNF25, ZBTB10, TCEAL3, PIWIL1, TCF24, NOP2, ACRBP, ESRP1, NLRC3, ZNF474, TSPYL1, MYRFL, MED16, MYEF2, OAS3, ZNF28, SERTAD2, ACD, UBN2, ZNF667, ZBTB12, SNRPN, SRY, SIN3B, PREX1, KAZALD1, UBTF, JMJD6, KRABD3, TGIF2LX, RIPPLY1, SUSD2, PUSL1, GPATCH3, LARP1, DDX60, TPRX1, DMRTA2, FGF18, RPRD1A, SRA1, CPXCR1, ZNF71, DHX58, SCAND3, TOR1AIP1, COPS3, NFIL3, NKX6-2, TMEM121B, APOBEC2, ELF2, SACK1G, HLA-DRB5, SPATA13, LSM10, RBM3, ZBP1, RAPGEF6, TIGD3, EMX1, MECP2, HSFY1, ZNF280A, GIN1, TSG101, MED8, H2BW1, MBNL3, CNGA1, EIF3D, PLEK, BCL6B, VCAN, RALY, H3-4, SIX3, H4C11, LARP7, BHLHE40, TANC2, PNRC2, UTP3, DDX53, DDX51, TRUB2, ZNF317, ZNF578, FIGLA, DPRX, EIF3H, SSX3, KLF5, ZNF181, WDR83, ZNF670, ZNF628, NR1D2, RBM14, DDX56, ELP5, ORC1, ZNF813, SIRT6, ZNF613, ZNF280D, ZBED2, LRFN5, FOXR1, ZNF493, ADGRA1, NSUN6, RBM23, NFKBIE, TRMT10A, NSMCE3, ZNF585A, SKOR2, ZNF470, ZNF700, H3C12, UTP14A, TBC1D10C, SCAND1, RMI2, ZNF548, TNRC18, ZFP92, DBR1, MEAF6, ZNF138, GSC2, CYTL1, PTRHD1, RBPMS2, SACK1B, RCAN1, KCNH5, ALYREF, PHC3, SSBP2, SNRPB2, RPL6, ZNF479, MED29, DBX1, ZNF710, ARGFX, UTP25, PRR3, BICD1, ZNF155, H2AB3, ZNF83, THAP4, EYA3, PHOX2A, ZFP14, TCEANC2, FOXD3, TAF1A, BHLHE41, ZNF33A, FOXQ1, MED25, PARPBP, CCDC59, CPEB4, NELFCD, ZNF560, ZNF771, FGD1, MYRF, NSA2, TCFL5, SPI1, RBM27, LMCD1, EID2, ZIC4, EVI2B, HIF3A, ZNF329, ZC3H6, EFTUD2, ADAD2, NR2C2, ANKRD34B, BYSL, ATOH8, TOX3, LCOR, ZNF57, KRABD5, ZNF44, HNRNPAB, MACC1, PRRX2, TCEAL6, TEAD4, ZNF506, KRR1, RAVER1, RBMX2, ZSCAN16, FAM170A, ZNF430, LMO3, NOVA1, CIRBP, NFYB, GCM1, DUSP28, ZNF12, TBPL1, ARHGEF10L, PRDM6, SAFB2, HOXD12, ANKS3, ZXDC, ZNF772, LCORL, ZNF267, ID3, NOL12, TRMT13, DCDC2, PAWR, SCML2, ZNF837, ZNF212, BANF2, SOHLH2, TGIF2LY, MRO, ORC4, ZNF615, DHX40, GSX2, ZNF16, PABPC1L, SPDEF, H2AB2, DDX24, ZNF385C, MCOLN3, ZNF660, EEPD1, AHDC1, TFDP3, H4C5, ZNF75A, ARID3A, PRICKLE1, DCTN1, ETV2, MDFI, ANKRD17, ZNF396, ZBTB24, ZKSCAN3, LHX8, RPS4Y1, TADA2A, DNASE1L2, ZNF335, IRX4, SP100, GTF3C1, SSBP4, ASCL5, POU4F3, SAV1, TOX, TRMT11, PTOV1, DSCAM, FOXK2, ZNF480, ZNF223, SUB1, ZNF491, TBXT, PARP14, NIFK, ZNF276, RPL27A, DHX33, ZNF564, ZNF77, ZFX, SERTAD1, WWTR1, ZNF766, GPR155, MXD4, NOL6, BICC1, SF1, NCKAP1L, RBM15B, SPATA7, ZNF529, ZCCHC13, NMD3, GCFC2, PWP1, TCF19, MAML3, PITX1, SRSF1, CEBPE, SETMAR, OSR1, ZNF619, ZNF547, SNRPA1, ZFR2, H1-10, ZNF765, SMARCD3, NCBP2, KLF2, RAPGEF5, FBL, ZBED4, ZNF540, EIF3J, LMX1B, LSM1, ZBTB37, SETD2, ZNF208, BORCS8-MEF2B, ZNF460, TRNAU1AP, ZNF41, NAA16, H4C1, ZSCAN32, TRERF1, NRBF2, ZNF469, SSX5, MTA2, ZSCAN25, KDM4A, LARP1B, ZNF606, PCDH1, PLEKHG6, FOXD1, ZNF106, HOXA1, KLF17, ZNF831, SWAP70, SMYD3, GEMIN4, PHF2, ZNF417, GTF2A1L, EIF3E, SCAF4, HNRNPL, ZNF649, EBF1, BORCS8, ZNF366, CREBL2, PHF5A, DLX4, DHX35, EXOSC2, ZNF395, HOXB8, SYT7, PAIP2B, NXF2B, HNRNPUL1, ELF5, DHX38, ZIM3, DZIP1L, SRSF11, TEKT1, YKT6, KCNH1, FOXF1, INSM2, EXOSC8, ETV3L, MED18, FUBP1, SPZ1, SMAD5, SNRPD1, RPL29

Column: elife-41460-supp2.xlsx-MEPR_1-GeneID; elife-41460-supp2.xlsx-MEPR_2-GeneID
Caption: in most cases more than 90% of bEXOmiRs were recovered upon EV fraction sequencing (**Supplementary file 2**)  Data from all sublibrary screens with bEXOmiR recovery rates
Genes (1115): PWWP2A, SLC48A1, TMEM154, MS4A6A, SPRY4, FLRT1, GET1, ZDHHC1, PHETA1, SLC35D4, RAB35, FAM234B, FZD5, CMTR2, N4BP2L2, NINJ2, INAFM1, MCUB, MEGF9, CDH24, LYSET, ADGRA3, PRRT3, TLCD1, KCND1, DSG1, INTS5, LTB4R2, FZD9, KLRK1, HTR3B, SDCBP, TBC1D5, CTAGE1, TMIGD2, SLC23A3, KCNK13, TMEM38A, PTH2R, BLCAP, ANKLE2, TAF1D, ANTKMT, TRAM1L1, SLC41A1, MS4A4A, SYS1, EFNA3, C3AR1, CBARP, MRGPRX2, SIT1, SLC2A12, CYB561A3, ASIC1, GPR160, SMPD2, TMEM14B, TMEM18, TAS2R13, SLC4A11, TLCD2, KCNK5, SLC24A2, VASN, TMEM81, METTL15, WDR26, XG, SYTL4, TMEM44, FAM234A, MC1R, OR8A1, SMAGP, ST7, SLC38A2, CNEP1R1, MPZL1, GJC3, AQP10, CARNS1, CDH8, NPTN, DISP2, REEP3, SLC39A5, TMEM177, CLCNKB, MOSPD1, LINGO3, SMIM19, KCNJ15, YBX1, CDCP1, ACBD4, ATP6V0A1, GFRA3, P2RX6, SLC26A6, TMEM135, TM6SF1, TMEM259, NINJ1, SMIM24, ST6GALNAC6, SYNE4, SETD5, TMEM129, NCR1, CNIH3, ST7L, ITFG1, IL20RA, TAS2R5, CHMP4C, CLIP4, CEMIP2, LRFN4, TMEM179B, CCDC141, CD53, GPR180, SLCO4A1, SMIM3, ARL6IP6, DIPK1B, RHBDD3, SUSD6, MIP, ZFTRAF1, LRIG3, TSLIG3B, TMEM183A, DGCR2, OPN3, DROSHA, SMIM7, HGS, SEMA6B, HCN3, LMBRD2, SEMA4B, IL17RE, EMC10, SLC30A10, LRRC37A3, TMEM67, LRIT3, TMEM156, NDST2, BRI3, RMC1, SIGLEC10, TMEM45A, TMEM59, SLC44A2, TAS2R4, SLC6A20, TMCC1, TSPAN32, ARSL, SLC26A4, NLRP6, B3GNT5, C11orf24, TMEM184C, F2RL1, ST6GALNAC4, MANBAL, TECTA, CCR6, CLEC2D, SLC39A8, TMC4, IFRD1, NCR3LG1, CDHR2, FAM8A1, UGT2A2, MPZ, C12orf76, FZD2, LY6G5C, SLC2A14, LRRC37A2, LRRC8D, IGSF9, BTN2A2, TGFBR3L, TCTA, SLC75A1, SLC38A9, CIP2A, TMEM219, NBEA, MBOAT7, SLC5A12, TMEM51, GRAMD1A, GDPD5, KCNS3, IMPG2, GCNT2, NETO2, RAN, TMEM86A, BTN1A1, METTL25, CCR2, RPRD1B, FNDC4, KREMEN1, GDPD1, MFSD2B, CDH17, TMEM175, SLCO1A2, SLC24A3, OR13A1, TMEM184B, SLC16A9, MFSD1, ERMARD, PRR7, ZDHHC5, ATP1A4, RHBDL3, EVA1B, SLC7A6, FAM171A1, TREML2, CMTM1, CD101, PGAP6, R3HDM2, LRRC25, SMIM20, ZDHHC18, GALR3, TM2D1, CLDN12, GYPA, DIPK1A, OR3A1, GPR137C, SLC7A7, SLC34A3, CXCR2, AGO2, RMDN2, TMEM209, IGDCC4, VN1R1, GIMAP2, CRLF1, CCR10, PLEKHB2, GALNT18, SCN8A, TMEM164, PI16, GJD3, SLC44A5, KLRC3, RELL1, ELP6, PANX2, B4GALT7, LRRC4B, RHBDF2, C6orf89, PEAK3, SLC9A5, MGAT5B, CCDC159, CLCN6, ZPLD1, TLCD5, TMEM273, ZDHHC12, ROM1, LRIG2, CLEC4A, CD79B, TSPAN7, TSPAN5, EFNA4-EFNA3, HNRNPA2B1, FRYL, CRELD1, DENND4C, SLC2A11, SLC66A3, TMEM120B, IL17REL, JAM3, CLDN7, TMEM106A, RPAP2, ZCCHC2, RHBDF1, PTAFR, TMEM14A, INO80C, PARP16, ATP8B3, TMEM86B, FLVCR1, GPR3, RELT, IZUMO4, ANO7, GRINA, CADM2, SLC9D1, ZFYVE27, SIGLEC12, PAN3, TXNDC16, VANGL2, NIPA2, MUC12, CD69, CLDN23, SECTM1, MXRA8, AIG1, SDC3, FZD4, TSPAN3, DRAM2, TMEM170A, JAML, CD99L2, HAS1, CR2, DCHS2, PCDHAC2, TRDN, TEX2, ENHO, RHD, HAPLN4, NKG7, PLPPR3, FUT4, IGDCC3, DLK2, TBC1D10C, SLC18B1, NDFIP1, SLC49A4, TMEM200B, PODXL2, TMCC3, CLDN6, MINAR1, MAS1L, SUCO, SNX14, LDLRAD3, NIPA1, MFAP3L, ST6GALNAC3, PCNX1, KCNC3, ANO9, TMEM9B, TMCC2, VSTM4, CLDND1, PCDHB3, UPK3BL1, CMTM6, KREMEN2, FOCAD, CD47, VIPR1, ENTREP3, SLC16A13, APOL1, TSPAN9, FAM209B, RHCE, BPNT2, BAMBI, CFAP65, NCEH1, UQCC3, ATP9A, CD82, OTULINL, QSOX2, PTGDR2, WBP1, BRICD5, PLVAP, KRTCAP3, SEMA4C, ZDHHC21, XPO5, SLC35G2, B3GNT4, NEMP1, SLC3A2, ALOX5AP, MCAM, TTYH2, PARP11, GALR2, TMEM243, IFT140, ADGRG1, DCBLD1, NT5DC1, HAVCR2, TMEM150A, PIGQ, SUSD1, VPS4B, SLC35A5, MEST, CDHR1, PCDHB2, ATP11B, GRAMD1C, CDON, VANGL1, LAPTM4B, TMEM80, SLC67A1, HBD, SMCO2, LHFPL2, RETREG2, CRB3, TMEM39B, CCNJL, SORCS1, GPR45, CNTNAP1, BCAM, EXPH5, SLAMF6, KLRC1, BTN3A2, OPN1SW, CCR4, CNST, SLC60A1, NCAM2, TLCD4, TMEM64, AMIGO1, TMEM182, CD7, ULBP2, TMEM138, GPR137, TEX10, LPCAT2, GP1BB, MBOAT1, RUFY2, SYT7, CLDN9, RAB11A, TMEM218, TP53I13, LLPH, SLC38A8, TM2D3, FADS6, ATP2B1, BTNL9, CPLANE1, TPCN2, ICAM4, DPY19L3, NECTIN1, MZT2B, TMEM245, LRRTM4, TAS2R3, TMPPE, B3GNT2, ITGAE, CNPPD1, SLC38A1, MGAT5, ITM2C, GRAMD2A, IL1RAP, ARMCX1, SLC39A11, GDPD3, SLC35G5, PDCD6IP, SLC46A3, SMIM14, BST2, ITGB7, IGFLR1, IL17RA, EVI2A, TBC1D10A, TXNDC15, P2RX5, CCRL2, CAMSAP2, SLC37A1, CD22, PRRG2, LYNX1, CD276, IFI27L1, MS4A3, RHBDL1, DCBLD2, TMEM254, TMEM203, TRPV4, GPR34, IRGQ, ODR4, CCDC167, HBG2, ABCG4, ESYT2, KIRREL1, FXYD7, TBC1D19, SPPL3, SLC35F3, VSIG4, TMX4, CTXN1, KCNQ4, TMBIM1, TSPAN6, SYPL2, SETD1B, OR2T4, DEXI, EOGT, MEGF8, CD151, TMEM107, SELPLG, FNDC3B, ORAI2, SLC35D3, SLC33A2, SPATA9, MPZL3, ARMCX6, CYBC1, LY6G6C, XK, SMIM10, ATP6AP2, MOSPD3, BEST4, TMEM248, LDAF1, MYADM, MRGPRF, MUC4, SLC37A2, SLC38A12, CDH18, VNN2, MFSD6, MCOLN3, SLC9A8, KHDC1, ZDHHC14, SLC24A1, ANTXR1, GPER1, CLSTN1, PLAAT4, LEMD2, OTOF, TMEM52, XKR8, ARSK, ARLN, CALHM5, SLC67A2, TSPAN10, CDH26, PLXDC1, CDHR4, TMEM158, LMBR1, LRFN3, CEACAM19, PRRG1, SLC41A2, IL27RA, ADGRB2, PAQR6, CLCA2, NKPD1, KCNE3, TMEM25, VTA1, IL18R1, LRRN2, MARVELD1, MCEMP1, CACNA2D4, TMEM97, SUSD3, TMEM198, ADGRE2, NSRP1, ANO6, RALA, CNNM2, FAM241A, EMD, RRH, GINM1, BTN3A3, FAXC, KIRREL2, SLC60A2, GYPE, SLC6A6, IGSF1, TLCD3A, DLK1, CD164L2, CDH19, CYB561D2, PTTG1IP, SLC4A7, GP5, TMEM53, CLSTN3, ATP1B1, TAFA2, MILR1, MUC15, FNDC5, SAXO6, TMEM69, FAM209A, SLC9A9, TPBG, CCR7, SLC26A7, LEMD3, TMEM185B, SLC41A3, ZBED8L, RGS9BP, ZMYND12, TMEM126B, TMEM62, COA1, CLCN4, GDAP1, OR52A1, RETREG3, GAL3ST4, TMEM231, TMEM127, RABGAP1L, KLRG2, ZDHHC20, KCNJ4, DPY19L4, DCHS1, TMEM74B, CCDC50, ABCC10, NEMP2, WDR83OS, TSG101, SEL1L3, SLC22A10, STX5, CD72, LANCL1, C1orf50, SYNE3, SEMA6C, MIA2, SCARF2, TMEM94, HEPACAM2, GPR153, RALGAPA2, CNTNAP3B, CMTM2, ARMCX3, SLC31A2, CATSPERE, NALF1, TNFRSF13C, LSMEM1, KLRC2, TAS2R19, WDR90, CELSR1, TMEM144, GPR146, GJC1, SUPT20H, SLC35E4, IL33R, TMEM234, VSIR, PODXL, SLC26A11, CLPTM1L, PNLDC1, LRRC8C, GPR75, ZDHHC7, LPAR5, UBALD1, P2RY11, RADX, LRRC32, SLC37A3, ITGAX, ALG10, SMCO4, SVOPL, RNFT2, SLC28A3, OR7D2, SLC22A23, ST8SIA5, TTYH3, EFNA4, GPR19, MTNAP1, TPCN1, GPBAR1, HBEGF, COL23A1, SPRED1, TSPAN18, ATP1B3, TMEM216, LAG3, RIPOR1, TRAM2, TRPM5, CDH15, SLC46A1, SLC12A9, OR2T12, SYNGR3, TMEM237, TMTC4, TMEM60, PEAR1, CD84, FAM3D, SLC10A4, TMEM116, PIANP, ENTPD1, S1PR5, AQP3, NPDC1, DICER1, ADGRG3, SLC52A2, SLC43A1, SLC9B1, HJV, TMEM161B, ELAPOR2, AQP8, TANGO6, WBP1L, OSCAR, CHST3, SLC6A19, SEZ6, ARMH3, PRRT2, FLVCR2, SLC15A4, CASD1, ELFN1, YKT6, TMEM92, TCTN3, TMEM54, SLAMF1, CNNM3, IL13RA1, ENG, IGSF3, SNORC, SMPD3, OR2T33, NFASC, PNISR, SLC4A3, GPR161, SLC9A7, FGF6, LEPR, UNC5B, CATSPERG, ESAM, TPBGL, CD58, VIPR2, RAB11B, TMEM121, SLC29A4, EFCAB14, GRPR, SLC22A15, ERMAP, ITPRIPL2, TAS1R1, CLDND2, RHBDD2, TRIQK, FAM24B, VAMP7, SLC68A1, MLNR, SYNGR4, LYSMD4, ZDHHC24, ABHD12, S100A10, DYSF, CD37, TSPAN4, RGSL1, CCDC25, LNPK, SIGLEC9, SLC9A2, SLC26A2, RMP64, NECTIN2, OTOP2, SLC35G1, SLC23A2, CKLF, REEP4, FAM174A, LINGO1, CD300A, PACC1, DSG2, SLAMF7, TMEM190, TMC7, ATP2B4, SLC31A1, SMIM8, GBP2, TSPAN15, LST1, LTB4R, F2RL3, KCNQ5, IL20RB, ST3GAL2, PRRT1, VMA21, CYB561D1, SLC38A5, ATP13A2, ODAD1, TSPYL5, CARD19, XKR3, ALKBH5, OR14C36, DUOXA1, BEST2, CLEC6A, CELSR2, SLC43A2, ITGAM, GTPBP1, ORAI3, NLGN3, CATSPER1, DPY19L1, TMEM260, LPAR6, SERF1A, NSUN3, C1orf162, CALHM3, TMEM242, UNC5CL, PLEKHM3, ZDHHC13, SLITRK5, SIGLEC8, SHISA4, RAB27A, OR2B6, SLC39A3, MANSC1, MIMS2, TMEM88, SLC35D2, LRIG1, CLDN11, IFITM2, MGAT3, SLCO4C1, FAABTP, FER1L6, TSPAN12, OR2AT4, TMEM151B, ICOSLG, KCNS1, CELSR3, GIPR, ELAPOR1, GPR35, PAQR4, PCNX3, ENTPD8, ADGRD1, RAB27B, PLPP6, TMEM63A, GPR156, ADGRG5, PRRT4, CNTNAP4, YJEFN3, FITM1, OR1E1, ATP11C, TMEFF1, ERVFRD-1, SSMEM1, ABCC6, TMEM267, FAM174C, SLC20A2, ST3GAL3, CD83, PMEL, TMEM170B, NLGN2, PCDHB1, TMEM41B, GPR84, ZMYM5, TMEM43, TMEM106B, METTL2B, ARMCX2, IL4R, CD34, ACKR5, LRRC37B, KLRF1, CNGA3, UQCC4, ATP1B2, OR2AG2, SLC35A2, DENND5B, SNX29, OR8G5, TMEM101, SLC71A2, MIGA2, CATSPERD, ENDOD1, LMBRD1, COLQ, IFITM1, LRRC8E, METTL21A, SMIM15, ADGRE5, RTP3, TMEM131, TVP23C, SLC4A8, CHST11, TMEM163, ILDR2, FUCA2, STAM, ROBO3, TMEM134, AMIGO2, NRM, ZDHHC6, GPATCH2L, VSIG10, JAKMIP3, CD226, TMC5, SMIM12, QTMAN, SLC10A7, SH3TC1, AGPAT4, SPINT1, IL17RC, SLC10A3, PABIR3, GPR135, CLDN15, SLC22A1, PANX3, DMAC1, RGS5, SLC5A5, TM7SF3, C3orf18, TMEM238, NCR3, TBC1D10B, APOL4, HACL2, TMEM87B, TMCO4, GDPD4, GOLM2, FAM180B, DHX36, DSC2, CEP120, STRA6, DLG2, CATSPER3, LYPD3, ST3GAL5, IL17RB, LTAP1, SERINC5, TMEM192, VMA12, TMEM217, MFSD12, TMEM181, SMIM11, ZDHHC23, IL18RAP, IGSF8, TMEM145, TMEM63B, TMEM128, HEATR5A, FRRS1, GPR63, SARAF, PLPP7, CMTM4, GOLM1, C1QTNF6, LRTM2, SLC16A10, STMN1, SLCO6A1, TSPAN14, CD96, ATRN, SLC35F2, TVP23A, GPR162, KISS1R, ITGA7, LRCH3, KLRG1, FAXDC2, CHST2, IZUMO1, EPHX3, TMEM68, SLC45A4, ICAM2, SEZ6L2, ITGA10, HHLA2, PCDHB7, LRCH1, GLT8D2, SIDT2, ADGRA2, ZP3, ATPSCKMT, GGT7, ATP8B4, ACKR2, NIPAL3, CCDC9B, SLC6A16, SELENOK, DCST2, GPR65, OR2W3, SPG11, GALNT7, MIGA1
